Paper: PMC9490902
Source: Rummagene, which extracts columns of genes from supplementary tables. Genes are given as human symbols even where the study used another organism, and not in the table's order.

Column: 12863_2022_1087_MOESM4_ESM.xlsx-Sheet1-Unnamed_10
Caption: 99th percentile and SNP present in GWAS catalogue, we found two variants in the FADS**2**  Additional file 4: Supplementary Table 2. Signficantly differentisted pLOF variants between Qatari genetic clusters
Genes (29): PPIG, PEAR1, SLC25A21, XRCC4, RNF157, KRT17, VKORC1, OTOF, CCDC198, CFAP74, MOK, COL9A2, FOXF2, TSBP1, FAM81B, OR2AP1, DRC4, DBF4B, APOB, COL9A3, SLC22A25, ACOX2, ACSM5, TCP11L1, KANK1, KRTAP1-1, C17orf107, ZNF7, CALML4
